Paper: PMC4231946
Source: Rummagene, which extracts columns of genes from supplementary tables. Genes are given as human symbols even where the study used another organism, and not in the table's order.

Column: fgene-05-00391.nxml--Gene
Caption: therapy might be more effective, but might also be severely toxic (Strange et al., **2**)  Summary of association studies between genetic polymorphisms on Glutathione-S-Transferases and outcomes in the cisplatin-based chemotherapyGSTP1GSTA1GSTT1GSTM1GSTM3
Genes (5): GSTA1, GSTP1, GSTT1, GSTM1, GSTM3
